Paper: PMC10662578
Gene lists read by software from the paper's tables and supplementary files (Rummagene). Names were converted to human gene symbols, whatever the organism studied; row order is not kept.

Column: shock-60-698.nxml--Gene
Caption: Connect Real-Time PCR System (CFX Manager, USA). The specific primer groups shown in Table **1**  Primers are used for real-time polymerase chain reaction experiments to detect the expression of various genesMICU1MICU2MCUEMREMuRF1MAFbxGAPDH
Genes (6): MICU2, MICU1, GAPDH, MCU, FBXO32, SMDT1
